Paper: PMC3384650
Source: Rummagene, which extracts columns of genes from supplementary tables. Genes are given as human symbols even where the study used another organism, and not in the table's order.

Column: pone.0039498.s003.xls-Sheet1-Gene_Symbol
Caption: genes. The k-within statistics for the genes in the Tan module are presented in **Table S2**  Module content of Tan module. Table contains genes in Tan module. Gene symbol, chromosome, k-within statistics, brain-expressed status and log fold changes are given. Expression data is transformed (variance stabilizing method) and normalized (robust spline) yielding values comparable to log2 values. Finally, LOD scores and heritability of cis-regulated genes identified in a previous study [31] are given.(XLS)  Click here for additional data file
Genes (124): AARS1, ABCF1, ABTB3, ACOT7, AKR1B1, ALDOC, ANXA2, ARAF, ARRDC5, ASPSCR1, ATP1A1, AURKAIP1, BCKDHA, BCL11B, C1orf162, CARD11, CCDC92, CCL5, CCND3, CD247, CD248, CD7, CDC37, CKAP5, CNDP2, CNOT11, CNOT2, COMT, CSNK2B, CTNNBL1, CXXC1, DAGLB, DBNL, DDOST, DDX24, DHRS1, DHX58, DNAJC8, DYNC1H1, ECH1, EEF1B2, EEF2, EMP3, ENO1, EOMES, EXOSC10, FBXL5, FCGBP, GCN1, GEMIN4, GIMAP2, GLG1, GNPDA1, GZMH, HCST, HNRNPUL1, HSP90AB1, ID2, IL10RA, IMP3, INF2, KBTBD2, KHSRP, KMT2A, LAT, LBH, LFNG, LHPP, LPXN, MAFB, MAGED1, MLLT6, MXD4, MYOF, NCALD, NFS1, NONO, NSFL1C, NUP93, PCBP1, PI4KA, PICALM, PLEKHF1, POGK, PPM1G, PRKCH, PRKCQ, PRPF19, PSMB2, PTAFR, PUF60, RANGAP1, RING1, RNH1, RPA1, RPL18A, SBK1, SCAMP3, SDHA, SF3B2, SIGIRR, SLC20A1, SLC25A42, SLC2A6, SMARCA4, SNRPB, SNX17, SPECC1L, SPEN, SPOCK2, SRRT, STIP1, TAF15, TATDN2, TMEM109, TMEM147, TOMM34, TRIM44, TUBB, WLS, XPNPEP1, XRCC6, YARS1, ZNF428
